Gene lists read by software from the paper's tables and supplementary files (Rummagene). Names were converted to human gene symbols, whatever the organism studied; row order is not kept.

Genes (37): ACSL6 AQP8 B3GNT7 CA1 CA4 CD177 CHGA CKMT2 CLCA1 CLCA4 CLDN2 CLDN8 CYP2W1 DSC3 EREG GCG GNG4 GRM8 GUCA2A ITLN1 KRT23 MAP7D2 MS4A12 MSLN MSX2 MUC5AC NOTUM PRAC1 REG1A REG1B REG3A SCNN1B SLC28A2 SPINK4 TACSTD2 TMIGD1 ZG16
Column: 41598_2020_61273_MOESM2_ESM.xls-Table_S10-Table_S10_Top_400_of_most_deviated_RNAs_used_for_the_NMF_classification
Caption: plots reveal distinct expression profiles corresponding to the disease states (Additional file 1: Figure **S1**)  Supplementary Tables

Genes (36): ADH1C B4GALNT4 CA2 CEL CXCL5 DMBT1 DMKN FAM3B FCGBP FREM1 FREM2 HEPACAM2 HOXD13 HS6ST2 IGF2BP3 IRX2 KLK10 KLK6 NINL NKD1 OLFM4 PAH PCK1 PCSK1 PLA2G2A PYY REG4 SCNN1G SLC26A2 SLC4A4 SLC6A4 STC2 TCN1 TFAP2A TRPM6 WDR72
Column: 41598_2020_61273_MOESM2_ESM.xls-Table_S10-Unnamed_1
Caption: plots reveal distinct expression profiles corresponding to the disease states (Additional file 1: Figure **S1**)  Supplementary Tables

Genes (30): ABCA12 ALDH1A2 APCDD1 ATOH1 B4GALNT2 BMP7 BRSK2 CA9 CEACAM7 CHGB DPEP1 ELAPOR2 HLA-DRB5 HOXB13 KRT6B LGR6 MMP3 MMP7 MUC2 PIWIL1 REEP1 SBSPON SLC13A2 SLC26A3 SLC28A3 SLC30A10 SLC35D3 UGT2A3 WNT11 XPNPEP2
Column: 41598_2020_61273_MOESM2_ESM.xls-Table_S10-Unnamed_2
Caption: plots reveal distinct expression profiles corresponding to the disease states (Additional file 1: Figure **S1**)  Supplementary Tables

Genes (31): B3GALT5 B3GNT6 BEST2 BMP3 BNIP3 CTSE CWH43 CYP4X1 DCDC2 ENPP3 EVX1 FAM177B GALNTL6 GATD3 HSPA4L IFI44L MMP1 NKD2 NPTX2 POU5F1B PTPRO RARRES1 RNF217 SAA1 SELENOP SI SLC15A1 SPON1 STMN3 VSIG1 WT1
Column: 41598_2020_61273_MOESM2_ESM.xls-Table_S10-Unnamed_3
Caption: plots reveal distinct expression profiles corresponding to the disease states (Additional file 1: Figure **S1**)  Supplementary Tables

Genes (38): AKR1B10 ANO5 ANO7 ATP6V1C2 CDHR1 DSG3 DUSP4 EDAR FSIP2 GAL IL33 JCHAIN KBTBD12 LGR5 LYPD8 LYZ MT1E MT1G MUC4 NLRP2 NPY1R NR4A1 RASD1 RASGEF1A RETNLB SAMD5 SLC1A7 SLC9A3 SP5 SPDEF SRPX2 ST6GALNAC6 SYT1 TFPI2 TG TMEM63C VSIG2 WFDC2
Column: 41598_2020_61273_MOESM2_ESM.xls-Table_S10-Unnamed_4
Caption: plots reveal distinct expression profiles corresponding to the disease states (Additional file 1: Figure **S1**)  Supplementary Tables

Genes (27): ABCC2 B3GALT1 CACNG4 CAPN9 CCL21 CSF3 CYP2B6 EDN3 FER1L6 FOXP2 FRAS1 GPR143 IL6 KCNMB4 KLK7 MMP28 MYRF NALF2 PI15 PTPN13 REP15 SCRN1 SELE SLC13A3 SLC6A20 TPSG1 URAD
Column: 41598_2020_61273_MOESM2_ESM.xls-Table_S10-Unnamed_5
Caption: plots reveal distinct expression profiles corresponding to the disease states (Additional file 1: Figure **S1**)  Supplementary Tables

Genes (28): ADAMTS15 ADTRP ALDH1A1 BEST1 BTNL8 CADPS CKB CPNE7 DUOXA2 ENTREP2 GDPD5 GLRA2 GPD1 GUCA2B KRT17 MAB21L4 MCOLN2 MSX1 NXPE4 OXGR1 PCDHGA10 PRR36 SLC22A11 SLC4A11 SLC60A1 SLCO1B3 TESC VNN1
Column: 41598_2020_61273_MOESM2_ESM.xls-Table_S10-Unnamed_6
Caption: plots reveal distinct expression profiles corresponding to the disease states (Additional file 1: Figure **S1**)  Supplementary Tables

Genes (28): ALPI AREG AZGP1 BAMBI CDKN2B CREB5 DOC2B ERP27 FABP2 FFAR4 FN1 HMGCS2 HOXB8 IL24 MAPK15 MEX3A MUC12 NEU4 NOS2 OCA2 ONECUT2 PROM2 SPMIP5 ST3GAL4 STRA6 THBS2 TMEM178B TMEM72
Column: 41598_2020_61273_MOESM2_ESM.xls-Table_S10-Unnamed_7
Caption: plots reveal distinct expression profiles corresponding to the disease states (Additional file 1: Figure **S1**)  Supplementary Tables

Genes (33): AKAP19 ANPEP ARSJ ASPG C4BPA COL9A3 DEFA6 DES EFNA5 EGF GABRP HAVCR1 KCNH2 LGALS9C MGAM2 MS4A1 NEURL1 NMU NRXN3 NUPR1 PAX9 PDE4C PHGDH PKP1 PRUNE2 PTP4A3 PTPRU RBP2 ST6GAL2 TLX1 TMPRSS13 TRIM29 TRNP1
Column: 41598_2020_61273_MOESM2_ESM.xls-Table_S10-Unnamed_8
Caption: plots reveal distinct expression profiles corresponding to the disease states (Additional file 1: Figure **S1**)  Supplementary Tables

Genes (34): ADIRF CBX2 CHP2 CPM DOC2A EPDR1 FABP1 FOXA1 GAD1 GGT1 GPR15 HLA-DQB1 HSD17B2 KCND3 KLK11 LEFTY1 MEP1A NTRK2 PADI2 PDE6A PIGR PIPOX PLAC8 SERPINB5 SFRP2 SLC17A4 SPP1 SULT1C2 TBX10 TMEM236 TNIP3 WASF3 ZBTB7C ZNF43
Column: 41598_2020_61273_MOESM2_ESM.xls-Table_S10-Unnamed_9
Caption: plots reveal distinct expression profiles corresponding to the disease states (Additional file 1: Figure **S1**)  Supplementary Tables

Paper: PMC7066141
